Gene lists read by software from the paper's tables and supplementary files (Rummagene). Names were converted to human gene symbols, whatever the organism studied; row order is not kept.

Genes (7): DDX21 GTPBP4 MAD2L1 MELK RACGAP1 RRP9 WDR43
Column: medi-102-e34384.nxml--Gene
Caption: to find the relevant miRNA to improve the understanding of gene expression regulation (Table **1**)  A summary of miRNAs that regulate hub genesMAD2L1MELKRACGAP1RRP9WDR43DDX21GTPBP4

Paper: PMC10615516
